Paper: PMC9662868
Source: Rummagene, which extracts columns of genes from supplementary tables. Genes are given as human symbols even where the study used another organism, and not in the table's order.

Column: can-21-3749_supplementary_data_suppsd.docx-3-Target
Caption: Click here for additional data file
Genes (14): CCL24, CD80, MRC1, CD209, IL6, CCL18, CCL13, TLR4, ALOX15, CD163, GAPDH, CD86, TLR1, IRF1

Column: can-21-3749_supplementary_data_suppsd.docx-4-Gene_name
Caption: Click here for additional data file
Genes (44): TNFSF10, SELENOP, FN1, IRF1, VEGFA, CCL2, CD209, TGM2, CCL3, CCL13, ALOX15, CCL23, PDGFB, FGL2, IL15RA, TLR5, MAFF, CXCL10, HLA-B, IL12A, TLR4, TGFB1, CD274, CCL22, CD80, TLR1, IL7R, IRF7, CD36, IL1B, CCL24, EGR2, CHN2, CCL5, CCL18, CXCL11, BCL2A1, APOL6, IGFBP4, CD163, HLA-A, SLFN13, CD86, TNF
